Paper: PMC7335768
Source: Rummagene, which extracts columns of genes from supplementary tables. Genes are given as human symbols even where the study used another organism, and not in the table's order.

Column: ott-13-6245.nxml--Unnamed_0
Genes (5): ALK EGFR KRAS RET ROS1
